Gene lists read by software from the paper's tables and supplementary files (Rummagene). Names were converted to human gene symbols, whatever the organism studied; row order is not kept.

Genes (50): ADCY9, APOH, ASXL2, B4GALNT3, CADM1, CAPZB, CERS6, COLEC10, DET1, FOXA2, GATA3, GLIS3, GNG12, GNG7, HES1, IGF2BP2, IGFBP5, INSR, ITPK1, LPP, MAF, MBIP, NEK6, NFIA, NKX2-3, NR3C2, NRG1, NSF, PDE10A, PDE4D, PDE8B, PRDM11, PSORS1C1, PTEN, RAB20, SASH1, SH2B3, SLC25A37, SNX8, SOX9, SPATA13, SULF1, SYN2, TG, THADA, TM4SF4, TSHR, VAV3, VEGFC, ZNF652
Column: 40479_2024_246_MOESM1_ESM.xlsx-STable1a-Unnamed_5

Genes (16): APOH, ASXL2, B4GALNT3, CERS6, COLEC10, GNG12, GNG7, LPP, NEK6, PDE4D, RAB20, SH2B3, SNX8, THADA, VEGFC, ZNF652
Column: 40479_2024_246_MOESM1_ESM.xlsx-STable1b-Unnamed_4

Genes (34): ADCY9, CADM1, CAPZB, DET1, FOXA2, GATA3, GLIS3, HES1, IGF2BP2, IGFBP5, INSR, ITPK1, MAF, MBIP, NFIA, NKX2-3, NR3C2, NRG1, NSF, PDE10A, PDE8B, PRDM11, PSORS1C1, PTEN, SASH1, SLC25A37, SOX9, SPATA13, SULF1, SYN2, TG, TM4SF4, TSHR, VAV3
Column: 40479_2024_246_MOESM1_ESM.xlsx-STable1c-Unnamed_5

Genes (18): AADAT, ACMSD, CA8, DIO1, DIO2, FNBP4, FOXE1, GLIS3, ID4, LHX3, MC4R, NCOR1, NEK6, SLC17A4, SLC25A52, SLCO1B1, SNX29, USP3
Column: 40479_2024_246_MOESM1_ESM.xlsx-STable1d-Unnamed_3

Genes (64): ACAP1, ADCY7, ARID5B, BACH2, C12orf42, C1QTNF6, CAMK4, CCN4, CD226, CD247, CD302, CD86, CLEC2D, CTLA4, CX3CR1, DNASE1L3, EDARADD, ELMO1, ERBB3, FKBP5, FLT3, FYN, GIGYF1, GPR25, HLA-DQA1, HORMAD2, IFIH1, IFITM2, INPP5B, IRF3, IRF4, LPP, LRRC36, MACIR, MSRA, NKX2-3, PANX1, PDE10A, PDE8B, PIK3R5, PLEKHA1, PLGRKT, PNPT1, PTPN2, PTPN22, RAD51B, RASGRP1, RERE, RNASET2, RTKN2, SH2B3, SH2D2A, SLC1A2, SPATA13, SS18, STAT4, TBX21, TG, TLR3, TNFRSF14, TPO, TRAT1, TYK2, VAV3
Column: 40479_2024_246_MOESM1_ESM.xlsx-STable1g-Unnamed_2

Genes (49): ADCY9, APOH, ASXL2, B4GALNT3, CADM1, CAPZB, CERS6, COLEC10, DET1, FOXA2, GATA3, GLIS3, GNG12, GNG7, HES1, IGF2BP2, IGFBP5, INSR, ITPK1, LPP, MAF, MBIP, NEK6, NFIA, NKX2-3, NR3C2, NRG1, NSF, PDE10A, PDE4D, PDE8B, PRDM11, PSORS1C1, PTEN, RAB20, SASH1, SH2B3, SLC25A37, SNX8, SOX9, SPATA13, SULF1, SYN2, TG, THADA, TM4SF4, TSHR, VAV3, ZNF652
Column: 40479_2024_246_MOESM2_ESM.xlsx-STable1a-Unnamed_5

Genes (15): APOH, ASXL2, B4GALNT3, CERS6, COLEC10, GNG12, GNG7, LPP, NEK6, PDE4D, RAB20, SH2B3, SNX8, THADA, ZNF652
Column: 40479_2024_246_MOESM2_ESM.xlsx-STable1b-Unnamed_5

Paper: PMC10868101
